Paper: PMC9948705
Source: Rummagene, which extracts columns of genes from supplementary tables. Genes are given as human symbols even where the study used another organism, and not in the table's order.

Column: msystems.00852-22-s0002.docx-0-Gene
Genes (38): IL10 IL1A TLR2 IL15 STAT4 CLEC7A CD80 TGFBR3 IL18 CASP4 IRF2 TLR6 SOCS1 IFNAR1 GATA3 TBX21 TLR3 IDO1 SLA CASP1 EIF2AK2 MX2 CASP8 CD40LG HSPA1A GNLY NFKB1 IFNAR2 STAT6 IL2 MYD88 NLRP3 SOCS3 CD81 MX1 IFIH1 TGFBR1 HSPD1
